Paper: PMC12383587
Source: Rummagene, which extracts columns of genes from supplementary tables. Genes are given as human symbols even where the study used another organism, and not in the table's order.

Column: biology-14-01058.nxml-Table_1-Target
Genes (10): BAX, BCL2, CD36, CD68, DDIT3, DNAJC3, IL10, MRC1, NOS2, PTPN1
